Gene lists read by software from the paper's tables and supplementary files (Rummagene). Names were converted to human gene symbols, whatever the organism studied; row order is not kept.

Genes (359): PIK3C3 ETV4 DENND2B COL16A1 MSR1 AIM2 IL2RA C4A PIM1 ITK ASPH TAP1 ARL2 KSR1 TWF1 TLR7 KLF4 ALAS1 MPZL2 TTK UBE3A PLEK PLAAT4 PSMB8 CXCL9 ANXA6 PSMB10 GADD45B LCP2 PSMB9 PTPRO JAK2 HLA-DMA CASP10 HBG2 EXOSC5 HLA-DPB1 UBD KCNJ2 TMSB10 TGFB1 BTN3A3 BBC3 VNN2 SERPINB7 ME1 CASP4 MTHFD2 RCN1 IL18RAP SUPT3H SLC2A3 CCL19 IFI16 ICAM3 DUSP5 CUTA LRCH4 KRT13 TAPBP ADORA3 ESR1 CSNK1D NRN1 BCL6 NMI ZFP36L1 SERPINE1 RPL5 AURKB BHLHE41 SIGLEC7 ST3GAL5 BRCA1 GNG10 TRIM21 FYB1 PRPS2 NCF1 GCLC CHKA TRG IRF1 TNFAIP2 MTHFD1 CXCR4 MEF2B IGF2R VAMP5 MRPL23 DGKD STX11 CSF2RB UBE2L6 KCNJ15 HCAR2 RHBDD2 ABCC3 CCL8 PTPRK SPC25 NUB1 HLX ENPP2 SMARCA1 HPRT1 EPS15 MEF2A RB1 UBE2D4 RIN1 HSPA8 SLC11A1 HBEGF CCL13 NME2 RFX5 SULT2A1 C2 NBN DEK DGKA LGALS3BP AP1S2 LIPA MAPK9 ABCE1 PSMA2 RPS9 KARS1 NKIRAS1 TULP4 PHLDA1 RAPGEF2 IL15 USP25 KPNA5 SLC6A12 IDO1 SP110 PSMA5 MUC1 ASAP2 LPL NDUFA9 IL6R IFITM1 GBP1 CXCR2 ITGAL SEPHS2 MEGF9 SFTPB ENC1 SNX17 PTPRA PFDN6 IL16 PMAIP1 HNRNPA1 IL32 DDX21 NRP2 LIPC IFI27 LAP3 MMP17 TNF PARP2 EDN1 IL1A SLC1A5 SERPING1 LIMK1 CXCL1 TBX21 PML BTG1 IRF8 ICAM1 SRRM2 KAT2A POLB CLIC4 IL7 ZFP36 GLG1 RGS6 EGR2 LTBP4 PLK2 CASP5 UNG DYSF SMARCA2 BACH1 CIITA RGS4 DECR1 FOS SIVA1 CISH PSTPIP2 SNX8 GHRL FECH GCNT1 SRM STOM HLA-DMB RTP4 IL1R1 NUP153 ARL4C CXCL11 MMP25 EPB41 FOXA3 FGR SMPDL3A CD40 PROCR GSTA2 CR2 GJC2 CSE1L GLS FGL2 SOCS1 GPR183 CDKN3 SP140 TULP1 APOL3 ITGB7 PRPF19 JUP CFB CCRL2 FRG1 GLB1 TAL2 IL24 IL18BP WARS1 RASL10A ANG CEBPA MXI1 CXCL2 HPS5 CD36 PSEN2 TRIM22 HOXB7 PTPRC CFAP263 CXCL3 VARS2 MACROD1 ADM CCND2 RABGGTA P2RY6 CD226 CDC27 PPA1 ASPHD2 RAC1 TAP2 RHOH MYOF RGS2 TP53I3 CRISP3 S1PR1 CDKN1A USP6NL KLF2 EPAS1 NEK6 PSME1 ASCC3 CXCL10 HSP90AA1 FCGR1A EREG F8 SGPL1 PDK3 MYO1C TNFSF10 PSMA4 CXCL8 ZNF395 UNC93B1 LMNB1 TAOK2 ISG20 FLRT2 FAS MAPK13 NASP HGF CLCN3 CBR1 UBE2E2 GYPC LIMK2 CRLF1 DUSP1 PTCH1 SORBS2 RASAL1 ITGA1 CHN1 MTA1 SFTPA2 BACE1 STAT2 ITGA4 CD38 CTSO CS APOL1 BST1 ATF5 FANCA JCHAIN PSME2 RCBTB2 GBP2 CD69 IRS2 STAT1 PTTG1 GCH1 THBS1 MAT2B CDC25B PFKP IDH3A AKAP7 IL15RA ALDH1A1 ARID5A SLAMF7 CAMK2D NCBP2 CNR2 AK3 NINJ2 ERLIN1 MX2 SLC38A2 GUCY1A1 NR4A3 HLA-DOA BATF
Column: pone.0009753.s009.xls-Monocyte_response_to_IFNg-Table_S6_Waddell_et_al
Caption: represented expression profiles using Short Time-series Expression Miner (STEM) [42] (Figure 4a, detailed in **Table S7**)  The temporal transcriptional response of monocytes to 0.6 pM IFNγ. The significantly differentially expressed genes (determined using the SAM algorithm, minimum 2 fold cutoff at a false discovery rate of <1% of the median), and sampled at 0.5, 1, 4, 8, 12 and 24 h post IFNγ treatment, were separated into 7 significantly represented profiles using STEM. The table is ordered by STEM profile (as illustrated in Figure 4a), then alphabetically using gene annotation from Source [70].(0.07 MB XLS)  Click here for additional data file

Genes (38): MGLL NFKBIE F3 WT1 GEM LYN MRPS15 IGSF6 JAG1 RALB EGR1 OAS3 ADGRE1 UQCR11 BHMT CCL4 TNFAIP6 CYP27B1 CD86 CCL3 P2RY13 C1QB G0S2 CDK4 CCL7 IRF4 B4GALT5 CD83 NAMPT PDGFRA DAB2 ATF3 OAS1 CCR5 MSRB1 SELPLG INHBA TXN
Column: pone.0009753.s010.xls-Emergent_Genes-Table_S7_Waddell_et_al
Caption: interestingly, 40 genes (including CCR5, CD83/86, GOS2, INHBA, IRF4, OAS1/3, CCL2/3/4/7, SELPLG and TNFAIP6, **Table S8**)  IFNγ-induced transcripts unique to mixed-cell populations. 40 genes significantly induced by IFNγ in the heterogeneous PBMC population that were not significantly induced after IFNγ treatment in any of the purified cell subsets. The genes are ordered alphabetically using gene annotation from Source [70].(0.02 MB XLS)  Click here for additional data file

Paper: PMC2842296
